Paper: PMC8552458
Gene lists read by software from the paper's tables and supplementary files (Rummagene). Names were converted to human gene symbols, whatever the organism studied; row order is not kept.

Column: ao1c04825.nxml--gene_symbol
Caption: stronger the binding between the compound and protein.19 The docking details are shown in **Table 2**  Information on Molecular DockingMAPK1TP53CASP3IL6JUNTNFPTGS2MYCNOS3IL1BPPARGCATESR1BCL2CASP8CYCS
Genes (21): CAT, TP53, PTGS2, CYCS, MTOR, FAS, CASP3, NQO1, ESR1, MAPK1, IL6, CASP8, JUN, IL1B, BCL2, PPARA, MYC, NFE2L2, TNF, NOS3, PPARG

Column: ao1c04825.nxml--gene_symbol_1
Caption: stronger the binding between the compound and protein.19 The docking details are shown in **Table 2**  Information on Molecular DockingMAPK1TP53CASP3IL6JUNTNFPTGS2MYCNOS3IL1BPPARGCATESR1BCL2CASP8CYCS
Genes (21): RARB, HMGCR, RARA, TOP1, ALOX5, PTPN2, APOB, NR1H2, PTGS1, PDE4D, ACP1, GPBAR1, PTPN1, HSD11B1, SOD1, NAMPT, PTPRF, CD81, POLB, PTGIR, RORC

Column: ao1c04825.nxml--proteins
Caption: stronger the binding between the compound and protein.19 The docking details are shown in **Table 2**  Information on Molecular DockingMAPK1TP53CASP3IL6JUNTNFPTGS2MYCNOS3IL1BPPARGCATESR1BCL2CASP8CYCS
Genes (16): IL1B, TNF, MYC, IL6, CASP3, BCL2, CYCS, PPARG, MAPK1, PTGS2, JUN, TP53, ESR1, CASP8, CAT, NOS3
